Gene lists read by software from the paper's tables and supplementary files (Rummagene). Names were converted to human gene symbols, whatever the organism studied; row order is not kept.

Genes (6): ADH6, GAPDH, GPC3, CITED2, PDK3, CHPF
Column: 10815_2023_Article_2769.pdf-3-Target_name; 10815_2023_Article_2769.nxml--Target_name
Caption: as an internal reference. The relative expression of target genes was calculated using the **2**  Primer informationGAPDHCITED2CHPFADH6GPC3PDK3

Paper: PMC10239430
